Source: Rummagene, which extracts columns of genes from supplementary tables. Genes are given as human symbols even where the study used another organism, and not in the table's order.

Genes (145): GTF2I, DEFB1, MPO, DEFA4, TXNRD1, DEFB121, NFE2L2, PREX1, PXDN, GSR, MSRA, PGM1, GPX3, AKR1B1, TXN, DHCR24, TXNRD2, NOS2, GPI, MGST2, DUOX1, GPX2, DGKK, GSTP1, DEFB132, NUDT1, NQO1, DEFB104A, SOD2, GSTM3, PRDX5, ANGPTL7, FOXM1, PRPS2, CYBB, GCLM, DEFA5, GSS, SFTPD, DEFB129, AKR1C3, TESMIN, PRDX2, GSTT2, PRDX4, MGST1, CAT, MB, CSDE1, DEFB119, IPCEF1, SRXN1, DUSP1, GPX4, GSTZ1, HMOX1, EPHX2, PRG3, SOD3, PTGS1, NOX5, DEFB114, DEFB103A, LPO, TTN, DEFA6, KRT1, PNKP, EPX, AKR1A1, MBL2, PFKM, SQSTM1, DEFB105A, NCF2, G6PD, DEFB124, GCLC, PGD, DEFB125, TXNDC2, TALDO1, SCARA3, DUOX2, DEFA1, ALOX12, RNF7, PRDX1, GPX7, AOX1, PRPS1, UCP2, CYGB, DEFB126, DEFB127, ALB, GPX8, MGST3, IDH1, CYBA, BNIP3, MPV17, TKT, NME5, NQO2, MT2A, DEFB107A, FTH1, APOE, DEFB118, GPR156, DEFB123, PRDX3, HSPA1A, ATOX1, OXR1, SGK2, ADH7, GSTM4, TPO, MT3, PDLIM1, CCS, SELENOS, CCL5, DEFB106A, DEFB108B, GLRX2, GPX1, SELENOP, NOX4, PFKP, PTGS2, STK25, GPX5, OXSR1, GSTT1, GLRX, SOD1, NCF1, PRDX6, SIRT2, GSTA2, PRNP, ALDOA
Column: pone.0112786.s001.xls-Ark1-Table_S1_Fold_change_FC_and_false_discovery_rate_FDR_of_148_oxidative_stress_genes
Caption: deregulation of oxidative stress genes in various diseases and were chosen for further analysis (**Table S1**)  Fold change (FC) and false discovery rate (FDR) of 148 oxidative stress genes. (XLS)  Click here for additional data file

Paper: PMC4232509
